Paper: PMC9046958
Source: Rummagene, which extracts columns of genes from supplementary tables. Genes are given as human symbols even where the study used another organism, and not in the table's order.

Column: mmc2.xlsx-Table_S1-Unnamed_2
Caption: Supporting information Table S1
Genes (332): ABCB10 ABCD3 ABCF2 ACAD9 ACTG1 ADAR ADNP AFG3L2 ALDH18A1 ARF3 ATAD3A ATP2A2 ATP5F1A ATP5F1B ATP5F1C BRIX1 BTAF1 BUB3 C1QBP CAND1 CCAR2 CDC27 CEBPZ CHAF1B CHAMP1 CHD4 COX15 CPSF6 CPSF7 CSRP2 CTTN CYC1 DCD DDOST DDX17 DDX18 DDX21 DDX39A DDX3X DDX42 DDX5 DDX51 DDX54 DDX6 DHCR7 DHX30 DHX9 DKC1 DYNC1H1 EBNA1BP2 EDC4 EEF1G EFTUD2 EIF4A3 ELAVL1 EMD EPRS1 FANCD2 FANCI FBL FUBP3 GATAD2B GNL3 GTF2I GTF3C1 GTF3C2 GTF3C3 GTPBP4 H1-10 H2AC14 H2BC13 H3-3B H4C1 HACD3 HCFC1 HDAC2 HEATR1 HELLS HNRNPA2B1 HNRNPA3 HNRNPAB HNRNPF HNRNPH1 HNRNPK HNRNPL HNRNPM HNRNPR HNRNPU HP1BP3 HSP90AB1 HSPA1B HSPA8 HSPA9 HSPD1 ILF2 ILF3 IMMT INTS1 INTS4 INTS5 IRS4 KHDRBS1 KHSRP KIF1B KIF20A KIF22 KPNA2 KPNB1 KRR1 KRT1 KRT9 LAS1L LBR LRPPRC MACROH2A1 MATR3 MCM3 MCM5 MCM7 MDN1 MRPL38 MRPL45 MRPS2 MRPS27 MRPS34 MRPS35 MSH2 MT-CO2 MTA1 MTA2 MTCH2 MYBBP1A NAT10 NDUFA10 NDUFA13 NDUFA8 NDUFA9 NDUFS2 NDUFS3 NDUFV1 NLRX1 NOC2L NOC3L NOL9 NOP2 NOP56 NPM1 NUDT21 NUP155 NUP205 NUP210 NUP93 OXA1L PARP1 PCBP1 PCBP2 PCNA PELP1 PES1 PGAM5 PI4KA POGZ POLDIP3 POLH PRDX1 PRKDC PRPF31 PRPF6 PRPF8 PSIP1 PTBP1 PTCD3 PUF60 QPCTL RAB1B RAD18 RAD21 RALY RAN RBBP4 RBM14 RBM25 RBM26 RBM39 RBMX RCC2 RIF1 RPL10 RPL10A RPL12 RPL13 RPL13A RPL14 RPL15 RPL17 RPL18 RPL18A RPL19 RPL21 RPL22L1 RPL23 RPL23A RPL24 RPL26 RPL27 RPL27A RPL28 RPL3 RPL31 RPL32 RPL35 RPL35A RPL36 RPL38 RPL4 RPL5 RPL6 RPL7 RPL7A RPL7L1 RPL8 RPL9 RPLP0 RPLP2 RPN1 RPRD1A RPS11 RPS13 RPS15A RPS16 RPS18 RPS2 RPS20 RPS23 RPS24 RPS25 RPS3 RPS3A RPS4X RPS6 RPS7 RPS8 RPS9 RRP12 RRP1B RRS1 RSL1D1 RUVBL1 RUVBL2 S100A9 SAMD1 SCAF4 SCYL2 SEC63 SELENOH SENP3 SF3B1 SF3B2 SF3B3 SFPQ SFXN4 SLC16A1 SLC1A5 SLC25A1 SLC25A11 SLC25A12 SLC25A13 SLC25A20 SLC25A22 SLC25A3 SLC25A4 SLC25A5 SLC25A6 SLC3A2 SMARCA4 SMARCA5 SMC1A SMC2 SMC3 SMC4 SMPD4 SNRNP200 SNRPA SNRPD3 SNRPN SRP68 SRRM1 SRSF1 SRSF2 SRSF3 SRSF7 SSR1 SSR4 STAG2 STOML2 STT3A SUGP2 SYNCRIP TECR TEX10 THRAP3 TIMM50 TMCO1 TMEM177 TMEM33 TMPO TOMM22 TRA2B TRIM28 TUBB U2AF1 U2AF2 UBB UQCRC2 UQCRFS1 URB1 URB2 UTP20 VDAC2 VDAC3 VIM WAPL WDR18 WDR43 WDR5 XRCC5 XRCC6 XRN2 YME1L1 ZFR ZNF24 ZNF512
